Paper: PMC5037246
Source: Rummagene, which extracts columns of genes from supplementary tables. Genes are given as human symbols even where the study used another organism, and not in the table's order.

Column: MOL2-8-1588.nxml--Gene
Caption: five of these genes were mutated in PCs (PIK3CA, TP53, MAP3K1, AKT1, and CTCF; **Table 2**)  Significantly mutated genes in The Cancer Genome Atlas (TCGA) breast cancer dataset found to be mutated in the papillary carcinomas of the breast subjected to RNA‐sequencingPIK3CATP53MAP3K1AKT1CTCFLAMA5MACF1
Genes (7): MACF1 MAP3K1 TP53 LAMA5 PIK3CA CTCF AKT1
